Paper: PMC6534376
Gene lists read by software from the paper's tables and supplementary files (Rummagene). Names were converted to human gene symbols, whatever the organism studied; row order is not kept.

Column: pone.0216864.s001.docx-0-Gene
Caption: The validated panel included a total of 130 hot spot mutations (Table A in **S1 File**)  Supplementary tables.(DOCX)  Click here for additional data file
Genes (13): AKT1, BRAF, EGFR, ERBB2, FLT3, HRAS, JAK2, KIT, KRAS, MET, MYD88, NRAS, PIK3CA
